Source: Rummagene, which extracts columns of genes from supplementary tables. Genes are given as human symbols even where the study used another organism, and not in the table's order.

Genes (5): SQLE, TSPAN7, OR51E1, NDRG2, RGS2
Column: tcr-14-02-907.nxml-Table_1-Gene_symbol

Genes (10): MMP1, CXCL2, KIT, CCL19, ELN, KRT5, CD1C, KRT14, MMP7, CDH1
Column: tcr-14-02-907.nxml-Table_4-Gene

Paper: PMC11912043
